Source: Rummagene, which extracts columns of genes from supplementary tables. Genes are given as human symbols even where the study used another organism, and not in the table's order.

Genes (547): A2M AARD AATF ABCC2 ABCC3 ABHD2 ABL2 ACCS ACSL4 ADAMTS10 ADAMTS7 ADAMTS8 ADGRA2 ADM ADM2 ADORA2B AGFG1 AGPAT5 AHCTF1 AHNAK2 AHSA1 AIFM2 AJUBA AKR1C1 ALAS1 ALDH1L2 ALDH3B1 ALG3 ALPI AMIGO2 ANLN ANXA1 ARHGAP29 ARID5B ARL4A ARL4D ARPIN ARRDC4 ARVCF ASPH ASS1 ATG16L2 ATP13A3 ATP1B3 ATP6V0B ATP9A AUP1 AVEN BAG1 BAG3 BANP BCAP29 BCAP31 BCAR3 BCCIP BHLHE40 BMF BMS1 BRIX1 BTBD3 BTG2 BZW1 C1QTNF6 C2CD2 CABCOCO1 CACYBP CALU CAMK1D CAMK2N1 CAPN2 CARS1 CASP4 CBS CCDC59 CCDC69 CCDC86 CCL2 CCN1 CCN2 CCN3 CCN5 CCND1 CCND3 CCT2 CCT5 CD44 CD55 CD82 CD99L2 CDA CDC123 CDC42BPG CDC42EP3 CDCP1 CDK2AP1 CDK6 CDKN2B CEMIP2 CENPV CHAC1 CHORDC1 CHPT1 CIRBP CITED4 CKS2 CLEC2B CLPTM1 CLPTM1L COL3A1 COL4A5 COL5A1 COL9A3 CRIM1 CRYZ CSDC2 CSPG4 CTSC CTSL CUTC DDB2 DDR2 DDX18 DDX39A DEPDC7 DEPTOR DHCR7 DHX34 DNAJA1 DNAJB1 DNAJB11 DNAJC2 DNPH1 DNTTIP2 DOHH DRG1 DSEL DUS3L DUSP4 DUSP5 DUSP8 DYNC1LI1 DYNC2I2 EBNA1BP2 EEF1A1 EFEMP1 EIF4G2 ELL2 ELOA EMC7 ENO3 EPAS1 EPDR1 EPHA2 ERMP1 ERRFI1 ETV4 ETV5 EXT1 F11R FAABTP FABP5 FAM124A FAM3C FAM78A FARSA FBLN2 FGF18 FKBP4 FMNL2 FOSL1 FOXO4 FOXQ1 FTH1 FTL FTSJ3 GABARAPL1 GALNT10 GALNT2 GAS1 GCLC GCLM GEMIN5 GLRX GLRX3 GNL2 GPC1 GPHRA GPR173 GPRC5A GSN GTF2A2 GXYLT2 H2AC6 H3-3A H6PD HAGHL HBEGF HCFC1 HEXB HIBADH HK2 HLA-B HLA-C HM13 HMGA2 HMOX1 HOXC4 HPD HSP90AA1 HSP90AB1 HSPA1A HSPA1B HSPA4 HSPA5 HSPA8 HUS1 ICAM1 IER3 IGFBP5 IL11 IL17RE IL18 IL20RB IL27RA IL4R INHBE INPP5K ITGA2 ITGA5 ITGB4 ITGB5 ITPR1 JAG1 JDP2 JMJD6 JUN JUND KANK4 KCNH2 KCNIP3 KCNJ12 KIF26A KIFC3 KLHDC8B KLHL18 KRT8 KYNU LAMA5 LAMC2 LCOR LDLR LDLRAD4 LETMD1 LIFR LLGL2 LMAN1 LMO1 LMO4 LPCAT1 LRP8 LRRC59 LSG1 LTBR LTV1 LYAR LYPD3 M6PR MAFF MAMDC2 MAP1B MAP2K3 MAP2K6 MAPK15 MAPK6 MEOX1 MFAP4 MFSD1 MFSD2A MGST1 MICA MIMS2 MIX23 MMP24 MOB3B MON1A MPHOSPH10 MRPS35 MSLN MSMO1 MT-ATP6 MT-CO3 MTIF2 MXD3 MYH10 MYLK3 MYO1D NAV3 NCALD NDUFAF4 NEIL3 NEURL1B NGEF NID2 NNT NOAZFP NOL11 NOL6 NOL7 NOM1 NOTUM NPAS2 NPDC1 NQO1 NR2F1 NRP1 NSUN2 NSUN5 NUP210 NUPR1 NUS1 OBSL1 OGDHL OGFRL1 OLFML2A OLR1 OPLAH OSBP2 OSGIN1 OSGIN2 OSMR OSTM1 P3H2 P4HA1 PAK1IP1 PANX1 PBDC1 PC PCK2 PCLAF PCOLCE2 PDCD4 PDCL3 PDGFRB PDLIM5 PDZK1 PFDN2 PHGDH PHLDA1 PHLDA2 PIEZO2 PITPNC1 PITRM1 PITX1 PKDCC PKIG PLAUR PLCD3 PLCE1 PLD2 PLIN2 PLOD3 PLXNA1 PMP22 PNO1 PNPT1 POLR3G POMGNT1 POMP PPARG PPID PPOX PPP1R3C PPP2CB PPP2R2B PPP6R1 PPT1 PRKCB PRPF4 PRRT3 PRSS56 PSMA5 PSMB8 PSMC2 PSMC4 PSMD1 PSMD11 PSMD12 PSMD14 PSMD2 PSMD3 PSME3 PSPH PTDSS1 PTGES PTGR1 PTK7 PVR PZP RAB17 RAB42 RARS1 RBM19 RBP1 RDX REXO1 RGL3 RHOBTB1 RHOBTB3 RIMS4 RMI2 RNF150 RPAP3 RPL12 RPL13A RPN1 S100A16 SAMD11 SBDS SCN1A SDCBP SEC11C SELENBP1 SEMA6D SEPTIN6 SEPTIN8 SERPINB5 SERPINE1 SERPINE2 SESN2 SGPP1 SH3BGRL SH3BP5 SH3RF1 SIPA1L1 SKA3 SLC1A3 SLC1A4 SLC20A1 SLC22A4 SLC22A5 SLC25A22 SLC25A29 SLC2A1 SLC30A1 SLC33A2 SLC35B1 SLC38A5 SLC39A6 SLC4A7 SLC52A2 SLC6A6 SLC6A8 SLC6A9 SLC7A11 SLCO4A1 SMDT1 SMG5 SMG8 SNAP25 SNRPA1 SOCS6 SOS1 SPATS2L SPC24 SPEG SPRED1 SPRED2 SQSTM1 SRGN SRM SRPRB SRPX2 SSB SSR1 STAC2 STAMBPL1 STIP1 STRA6 SYNE2 SYNPO SYTL5 TAP1 TBX18 TCP1 TDP2 TFDP2 TFPI TFPI2 TFRC THSD4 TIMP1 TIPE1 TLCD2 TLN2 TLR4 TM4SF1 TMED9 TMEM106C TMEM158 TMEM201 TMEM250 TMEM33 TMEM87A TMOD1 TMT1A TNFRSF10A TNFRSF12A TNFRSF19 TNFRSF21 TOGARAM2 TOP1 TP53INP2 TPBG TRIO TSC22D3 TSHZ2 TUBA1B TUBA4A TUBB2A TUBG1 TXNIP TXNRD1 TYRP1 U2AF1 UBASH3B UGDH ULK1 UNC13D UPP1 USP16 UXS1 VAV3 VIT WDR3 WDR36 WIPF1 XPO6 YPEL5 ZBTB2 ZC3H15 ZFX ZMPSTE24 ZNF362 ZNF467 ZNF521 ZNF595 ZPR1
Column: mmc1.xlsx-Table_S1-gene_id
Caption: Multimedia component 1

Paper: PMC8245858
